Paper: PMC5635206
Gene lists read by software from the paper's tables and supplementary files (Rummagene). Names were converted to human gene symbols, whatever the organism studied; row order is not kept.

Column: main.nxml--Strain
Caption: **Table 14**  Degree of emulsification of capnophile isolatesC1C2C3C4C5C6C7
Genes (6): C2, C3, C4A, C5, C6, C7
